Gene lists read by software from the paper's tables and supplementary files (Rummagene). Names were converted to human gene symbols, whatever the organism studied; row order is not kept.

Genes (18): CD226, CD38, CD4, CD44, CD69, CD8A, CX3CR1, ENTPD1, KLRG1, NT5E, PTPRC, PVR, SDC1, SELL, SLAMF6, TIGIT, TNF, TOX
Column: BLOOD_BLD-2023-022000-mmc1.pdf-0-Target

Genes (12): CCR7, CD226, CD28, CD4, CD69, CD8A, CX3CR1, CXCR5, ENTPD1, IL7R, TIGIT, TOX
Column: BLOOD_BLD-2023-022000-mmc1.pdf-1-Unnamed_0

Paper: PMC11103090
